Paper: PMC4904123
Gene lists read by software from the paper's tables and supplementary files (Rummagene). Names were converted to human gene symbols, whatever the organism studied; row order is not kept.

Column: MI2016-5701959.nxml--Gene_product
Caption: used in this study and the length of each PCR product are listed in **Table 1**  Primer sequences for quantitative real-time PCR and the length of each PCR productGAPDHHMGB1HO-1IL-10MD2Nrf2SIRT1SIRT6TLR2TLR4
Genes (9): TLR2 GAPDH SIRT6 IL10 LY96 HMOX1 SIRT1 TLR4 HMGB1
